Source: Rummagene, which extracts columns of genes from supplementary tables. Genes are given as human symbols even where the study used another organism, and not in the table's order.

Genes (265): ABCC2 ABCC3 ABCF2 ACSS2 ACTB ACTG1 ADIRF AHNAK2 ALYREF AMOTL2 ANKRD33B AQP3 ARHGAP29 ASNS ASS1 ATP2A2 ATP5IF1 AURKA AXL BLACAT1 BMP4 BTG1 C8orf33 C8orf82 CALM2 CAV1 CAV2 CAVIN1 CCN1 CCNA2 CCNB1 CCND1 CCT2 CCT3 CCT4 CCT5 CDC20 CDKN1A CDV3 CEBPB CEP55 CHSY1 CLUH CNTNAP3B COPS3 CYB5B DERPC DHX9 DIAPH1 DKK1 DNAJB1 DSTN DUSP14 DUSP5 EBNA1BP2 ECH1 EEF1A1 EFHD2 EIF2S1 EIF3B EIF3CL EIF4A1 EIF4G1 EIF4G2 EPHA2 ERF F3 FGF19 FKBP4 FLNA FOSL1 FTH1 FTL GAS6 GCLM GDF15 GNAI1 GTPBP4 H1-0 H2AC6 HDAC4 HK2 HMGB2 HMGN2 HNRNPDL HNRNPL HNRNPM HSP90AB1 HSPD1 HSPG2 ID1 IER5L IFFO2 IGFBP6 INO80 IPO5 ITGB4 ITPRID2 JUNB KCNN4 KHSRP KIF23 KITLG KLK5 KLK6 KLK7 KPNA2 KRT7 LAMB1 LDHA LEMD1 LRP10 LTBP3 MAP2K3 MAPRE1 MATR3 MBNL1 MCM7 MISP MKNK2 MRFAP1 MTDH MYC MYEOV MYH9 NAP1L4 NCAPD2 NCAPH NCEH1 NDC1 NDRG1 NF2 NOC2L NOLC1 NOP53 NOP56 NPC2 NPM1 NQO1 NTSR1 NUCLEOLIN NUP155 ODC1 PA2G4 PABPC1 PABPC4 PAK2 PCNA PCSK9 PDE4C PDGFB PDLIM2 PFAS PHGDH PINK1 PIP4K2A PLEC PLK1 PLK2 POLE3 POP1 PPRC1 PRDX5 PSMA1 PSMA5 PSMC1 PSMC4 PSMD11 PSMD13 PSMD3 PTBP1 PTGES3 PVR RANBP1 RBM3 RBMX RBP1 RCC1 RFWD3 RHOA RPL13A RPL17-C18orf32 RPL26 RPL30 RPL31 RPL34 RPL35A RPL36A RPL37 RPL39 RPL41 RPS11 RPS15A RPS23 RPS27 RPS29 RRBP1 RRM1 RRM2 RUVBL1 S100A14 S100A2 S100A4 S100A6 SAMD4A SAT1 SAV1 SCD SCNN1A SDC3 SEMA4G SEMA7A SERF2 SERTAD2 SET SF3B2 SFPQ SH3BP4 SINHCAF SLC38A2 SLC4A7 SLC7A11 SMPD4 SMURF2 SPAG5 SQSTM1 SRCAP SRRM1 SSRP1 TCOF1 TCP1 TFDP1 THBS1 THEM6 THRAP3 TJP3 TM7SF2 TMSB10 TMSB4X TNFRSF6B TOMM7 TPM3 TPX2 TRIB1 TRIM2 TRIM28 TRIOBP TRNP1 TUBA1B TUBA1C TUBB TUBB4B TXNRD1 TYMS UGCG UTP18 VCL VCP WWC1 XRCC5 XRCC6 YWHAH YWHAQ YWHAZ ZNF8
Column: 12967_2022_3467_MOESM10_ESM.docx-0-Table_S3_Results_of_transcriptome_sequencing
Caption: CRC, transcriptome sequencing was used to perform large-scale expression profiling (Fig. 5A; Additional file **10**)  Additional file 10: Table S3. Results of transcriptome sequencing

Paper: PMC9172202
